Paper: PMC4802047
Gene lists read by software from the paper's tables and supplementary files (Rummagene). Names were converted to human gene symbols, whatever the organism studied; row order is not kept.

Column: ncomms10775-s3.txt--gene_name
Caption: Supplementary Data 2List of genic alleles in the DAnc European tail. Union of alleles in the tails of all European DAnc (YRI, P2, Ust'-Ishim) distribution (P2: GBR, FIN, TSI, or CEU) including the genomic position (hg19), rs ID (dbSNP b138), and gene overlapping the SNP position. Table published alongside the manuscript as a tsv file
Genes (173): FOXP1, NXPH1, FBN1, SLC39A14, GAS2, SLC12A1, KITLG, GRK2, UPK3A, RARB, PCGF1, PRKCH, CHRM5, RGS9, POLR3E, ANKS1A, PSRC1, AIG1, TTLL5, TAF11, OXSM, SEC24B, CELF6, UNC5A, NGLY1, KDM2A, ZNRF1, B3GNT9, TNS1, KIAA1217, MLLT3, CEP250, PPP1CA, ANP32A, ENTREP2, BCHE, BCAS3, SEPTIN8, GADL1, ZBED4, AFG2A, ACOT7, HTRA2, MYL3, NFX1, B9D1, NECAB2, TRPM3, CTNNA2, CARNS1, FCGBP, RHO, PTPRM, ABCA12, SLC2A7, WDR54, SLC45A2, TSHZ2, LGR4, SRMS, ZBTB20, COL23A1, CBLN4, NCR3LG1, KCNIP4, ST3GAL1, LMF1, NAV2, CLCF1, ANKRD13D, APBA2, STOX2, IFI16, SLC30A10, MYO16, CPNE8, CDYL, STRBP, KCNG2, MPG, RTKN, TTC31, FLVCR2, R3HDM1, DIS3L2, TMEM232, DHX37, TLX2, TCP11, ANTXR1, KIF3A, CCNL2, CCNI2, MPPED1, AQP6, THSD7B, BLTP3A, NRG3, RAB3GAP1, TRIO, MOGS, TMEM179, GRAP, SLC24A5, DUSP29, ALK, DUT, TPRG1, SSH3, CTCF, RABGAP1, TBC1D10C, SAMD4B, ZRANB3, C14orf180, BNC2, VWA2, RAD52, UBE2J2, INO80B, SELENOS, SLC4A5, SEMA4F, IGSF11, KAT6B, POLR1A, IFT122, COL22A1, CCDC142, TRPV3, LCT, SLC4A4, C2orf81, LOXL3, INTS11, AVEN, DARS1, CDH4, MCM6, CPSF7, ARHGAP44, SLC5A10, EPN2, NOL4L, PTPRQ, OCA2, WWOX, PTCD3, CYTH3, RAD9A, MFAP4, HERC2, EP400, VWCE, PAX2, ARIH1, POLD4, CYP1B1, SNTB1, FAM178B, HEXA, TERB2, H1-8, PHAF1, SPINK4, WBP1, TMCC1, M1AP, IQGAP2, UBXN4, SKP2, PRICKLE2, MAML3
